Paper: PMC7868118
Source: Rummagene, which extracts columns of genes from supplementary tables. Genes are given as human symbols even where the study used another organism, and not in the table's order.

Column: jclintranslres-2020-6-6-203.nxml--Gene_name
Caption: a normal control rat sample as a reference for calculation of ∆∆ Ct values (**Table 1**)  Real-time polymerase chain reaction primer pairsCathepsin KTRAPMMP9MMP3RANKLRANKOPGNFATc1GAPDHβ-ACTIN
Genes (7): GAPDH MMP3 MMP9 TNFRSF11A TNFRSF11B TNFSF11 TRAP
